Paper: PMC10617226
Gene lists read by software from the paper's tables and supplementary files (Rummagene). Names were converted to human gene symbols, whatever the organism studied; row order is not kept.

Column: 12864_2023_Article_9728.nxml--Gene_symbol
Caption: haoyang Biological Manufacture Co., and total RNA was extracted from CCs by Trizol method [**1**]  Primers used for RT-PCRACTBAGERITGAVMEN1ARID5BBRD2MBD4NANOS1SNAI2NR2F2RHOUIL6STFAM110CWIPF3IFI27SRGN
Genes (16): ACTB, AGER, ARID5B, BRD2, FAM110C, IFI27, IL6ST, ITGAV, MBD4, MEN1, NANOS1, NR2F2, RHOU, SNAI2, SRGN, WIPF3
